Paper: PMC7205804
Source: Rummagene, which extracts columns of genes from supplementary tables. Genes are given as human symbols even where the study used another organism, and not in the table's order.

Column: JCMM-24-4931-s010.xlsx-Sheet1-Gene_Name
Caption: Click here for additional data file
Genes (295): ABCC2 ADH1B AIP AKT1 AKT2 AKT3 ALDH2 ALK AMER1 APC AR ARAF ARID1A ARID2 ARID5B ASXL1 ATM ATR ATRX AURKA AURKB AXL BAP1 BARD1 BCL2 BCL2L11 BCR BIRC3 BLM BMPR1A BRAF BRCA1 BRCA2 BRD4 BRIP1 BTG2 BTK BUB1B CBL CCN6 CCND1 CCNE1 CD274 CDA CDC73 CDH1 CDK10 CDK12 CDK4 CDK6 CDK8 CDKN1B CDKN1C CDKN2A CDKN2B CEBPA CEP57 CHD4 CHEK1 CHEK2 CREBBP CRKL CSF1R CTCF CTLA4 CTNNB1 CYLD CYP19A1 CYP2B6 CYP2C19 CYP2C9 CYP2D6 CYP3A4 CYP3A5 DAXX DDR2 DHFR DICER1 DNMT3A DPYD DUSP2 EGFR EMSY ENOSF1 EP300 EPCAM EPHA3 ERBB2 ERBB3 ERBB4 ERCC1 ERCC2 ERCC3 ERCC4 ESR1 ETV1 ETV4 ETV5 EWSR1 EZH2 FANCA FANCC FANCD2 FANCE FANCF FANCG FANCL FAT1 FGF19 FGFR1 FGFR2 FGFR3 FGFR4 FH FLCN FLT1 FLT3 FLT4 GATA1 GATA2 GATA3 GATA4 GATA6 GNA11 GNAQ GNAS GRIN2A GRM3 GSTM1 GSTP1 GSTT1 HDAC2 HGF HNF1A HNF1B HRAS IDH1 IDH2 IGF1R IGF2 IKBKE IKZF1 IL7R INPP4B IRF2 JAK1 JAK2 JAK3 JUN KDM5A KDR KIT KMT2A KMT2B KRAS LMO1 LYN LZTR1 MAP2K1 MAP2K2 MAP2K4 MAP3K1 MCL1 MDM2 MDM4 MECOM MED12 MEN1 MET MGMT MITF MLH1 MPL MRE11 MSH2 MSH6 MTHFR MTOR MUTYH MYC MYCL MYCN MYD88 NBN NF1 NF2 NFKBIA NKX2-1 NOTCH1 NOTCH2 NPM1 NQO1 NRAS NRG1 NSD1 NTRK1 PAK3 PALB2 PAX5 PBRM1 PCDH11Y PDCD1 PDCD1LG2 PDGFB PDGFRA PDGFRB PDK1 PHOX2B PIK3C3 PIK3CA PIK3R1 PIK3R2 PLK1 PMS1 PMS2 POLD1 POLE POT1 PPP2R1A PRDM1 PRF1 PRKAR1A PRKCI PRKN PTCH1 PTEN PTPN11 QKI RAC1 RAD50 RAD51 RAF1 RARA RB1 RECQL4 RET RHOA RICTOR RNF43 ROS1 RPTOR RRM1 RUNX1 SBDS SDHA SDHB SDHC SDHD SETD2 SF3B1 SGK1 SMAD2 SMAD3 SMAD4 SMAD7 SMARCA4 SMARCB1 SMO SOX2 SPOP SRC SRY STAG2 STAT3 STK11 STMN1 SUFU TEK TEKT4 TERT TET2 TGFBR2 TMPRSS2 TNFAIP3 TNFRSF14 TNFRSF19 TOP1 TOP2A TP53 TP63 TPMT TSC1 TSC2 TSHR TTF1 TUBB3 TUBE1 VEGFA VHL WT1 XPC XRCC1 YAP1 ZNF217 ZNF703

Column: JCMM-24-4931-s005.xlsx-Sheet1-Gene_list
Caption: Technology Inc targeting 422 cancer‐relevant genes were used for hybridization enrichment (listed in Table **S1**)  Click here for additional data file
Genes (403): ABCB4 ADGRB3 ADH1A ADH1B ADH1C AFDN AIP AKT1 AKT2 AKT3 ALDH2 ALK AMER1 APC AR ARAF ARID1A ARID1B ARID2 ARID5B ASCL4 ASXL1 ATF1 ATIC ATM ATR ATRX AURKA AURKB AXIN2 AXL BAK1 BAP1 BARD1 BCL2 BCR BIRC3 BLM BMPR1A BRAF BRCA1 BRCA2 BRD4 BRIP1 BTG2 BTK BUB1B CASP8 CBL CBLB CC2D2B CCN6 CCND1 CCNE1 CD74 CDA CDC73 CDH1 CDK10 CDK12 CDK4 CDK6 CDK8 CDKN1A CDKN1B CDKN1C CDKN2A CDKN2B CDKN2C CEBPA CEBPB CEBPD CEP57 CHD4 CHEK1 CHEK2 CLEC2D CREBBP CRKL CSF1R CTCF CTLA4 CTNNB1 CUL3 CUX1 CXCR4 CYLD CYP19A1 CYP2A13 CYP2A6 CYP2A7 CYP2D6 CYP3A5 DAXX DDR2 DENND1A DHFR DHFR2 DICER1 DNMT3A DPYD DUSP2 EGFR EML4 EP300 EPAS1 EPCAM EPHA2 EPHA3 EPHA5 EPHB2 ERBB3 ERBB4 ERBIN ERCC1 ERCC2 ERCC3 ERCC4 ERCC5 ESR1 ETV1 ETV4 EWSR1 EXT1 EXT2 EZH2 FANCA FANCC FANCD2 FANCE FANCF FANCG FANCL FANCM FAT1 FBXW7 FGF19 FGFR1 FGFR2 FGFR3 FGFR4 FH FLCN FLT3 FLT4 FOXA1 FOXP1 FRG1 GATA1 GATA2 GATA3 GATA4 GATA6 GNA11 GNA15 GNAQ GNAS GRIN2A GRM3 GRM8 GSTM1 GSTM4 GSTM5 GSTP1 GSTT1 HDAC2 HDAC9 HGF HLA-A HNF1A HNF1B HRAS HSD3B1 IDH1 IDH2 IGF1R IGF2 IKBKE IKZF1 IL7R INPP4B IRF2 JAK1 JAK2 JAK3 JARID2 JUN KDM5A KDM6A KEAP1 KIF1B KIF5B KIT KITLG KLLN KMT2B KMT2C KRAS LHCGR LMO1 LRP1B LYN LZTR1 MAP2K4 MAP3K1 MAP3K4 MAP4K3 MAX MCL1 MDM2 MDM4 MECOM MED12 MEF2B MEN1 MET MGMT MITF MLH1 MLH3 MLLT1 MLLT3 MPL MRE11 MSH2 MSH6 MTHFR MTOR MUTYH MYC MYCL MYCN MYD88 MYH9 NAT1 NAT2 NBN NCOR1 NF1 NF2 NFE2L2 NFKBIA NKX2-1 NKX2-2 NKX2-4 NOTCH1 NOTCH2 NOTCH3 NPM1 NQO1 NRAS NRG1 NSD1 NTRK1 NTRK3 PAK3 PALB2 PALLD PARP1 PARP2 PAX5 PBRM1 PDE11A PDGFRA PDGFRB PDK1 PGR PHOX2B PIK3C3 PIK3CA PIK3R1 PIK3R2 PKHD1 PLAG1 PLK1 PMS1 PMS2 POLD1 POLD3 POLE POLH POT1 PPP2R1A PRDM1 PRF1 PRKACA PRKACG PRKAR1A PRKCI PRKDC PRKN PRSS1 PRSS3 PTCH1 PTEN PTK2 PTPN11 PTPN13 PTPRD QKI RAC1 RAC3 RAD50 RAD51 RAD51C RAD51D RAF1 RARA RARG RASGEF1A RB1 RECQL4 RELN RET RHOA RICTOR RNF43 ROS1 RPTOR RRM1 RUNX1 RUNX1T1 RUNX3 SBDS SDC4 SDHA SDHB SDHC SDHD SEPTIN9 SETBP1 SETD2 SF3B1 SGK1 SLC34A2 SLC7A8 SMAD2 SMAD3 SMAD4 SMAD7 SMARCA4 SMARCB1 SMO SOS1 SOX1 SOX14 SOX2 SOX21 SOX3 SPOP SPRY4 SRC SRY STAG2 STAT3 STK11 STMN1 STT3A SUFU TEK TEKT4 TERT TET2 TGFBR2 THADA TMEM127 TMPRSS2 TNFAIP3 TNFRSF11A TNFRSF14 TNFRSF19 TNFSF11 TOP1 TOP2A TP53 TP63 TPMT TSC1 TSC2 TSHR TTF1 TUBB TUBB2A TUBB2B TUBB3 TUBB4A TUBB4B TUBB6 TYMS U2AF1 UGT1A1 VEGFA VHL WAS WRN WT1 XPA XPC XRCC1 YAP1 ZNF2 ZNF217 ZNF703

Column: JCMM-24-4931-s013.xlsx-Sheet1-Gene_1_symbol_5end_fusion_partner; JCMM-24-4931-s013.xlsx-Sheet1-Gene_1_id_5end_fusion_partner
Caption: (Figure S3). In addition, several gene fusions including the FN1‐FGFR1 fusion were identified (Table **S9**)  Click here for additional data file
Genes (24): ARRB1 AZGP1 CLCF1 COQ8B EBF1 FGFR2 FN1 HACL1 KCNIP2 LRP1 NAIP NPEPPS NSF POM121 PRIM1 RANBP3L RBAK RMND5A SERF1A SMG1 TACC1 WDR70 WHAMM ZMYM5

Column: JCMM-24-4931-s013.xlsx-Sheet1-Gene_2_symbol_3end_fusion_partner; JCMM-24-4931-s013.xlsx-Sheet1-Gene_2_id_3end_fusion_partner
Caption: (Figure S3). In addition, several gene fusions including the FN1‐FGFR1 fusion were identified (Table **S9**)  Click here for additional data file
Genes (22): ADCYAP1R1 ANAPC1 CCDC7 COLQ EPS8 FGFR1 GJC3 LRRC37A3 NACA NPIPB5 NUMBL OCLN OGA POLD4 POM121 PSPC1 RBAK SMN1 SPARC TBC1D3 WDR70 WHAMM

Column: JCMM-24-4931-s008.xlsx-Sheet1-Gene_Name
Caption: statistically significant mutations among TIO, BM and HC groups (Figure 3, Tables S3 and **S4**)  Click here for additional data file
Genes (251): ABCC2 AIP AKT1 AKT2 AKT3 ALK AMER1 APC AR ARAF ARID1A ARID2 ASXL1 ATM ATR ATRX AURKA AURKB AXL BAP1 BARD1 BCR BIRC3 BLM BMPR1A BRAF BRCA1 BRCA2 BRD4 BRIP1 BTG2 BTK BUB1B CBL CCN6 CCND1 CCNE1 CD274 CDA CDC73 CDH1 CDK12 CDK4 CDK6 CDK8 CDKN1B CDKN1C CDKN2A CDKN2B CEBPA CEP57 CHD4 CHEK1 CHEK2 CREBBP CRKL CSF1R CTCF CTNNB1 CYLD CYP2B6 DAXX DDR2 DHFR DICER1 DNMT3A DPYD DUSP2 EGFR EMSY EP300 EPHA3 ERBB2 ERBB3 ERBB4 ERCC2 ERCC3 ERCC4 ESR1 ETV4 EZH2 FANCA FANCC FANCD2 FANCE FANCF FANCG FANCL FAT1 FGF19 FGFR1 FGFR2 FGFR3 FGFR4 FH FLCN FLT1 FLT3 FLT4 GATA1 GATA2 GATA3 GATA4 GATA6 GNA11 GNAQ GNAS GRIN2A GRM3 GSTM1 GSTT1 HDAC2 HGF HNF1A HRAS IDH1 IDH2 IGF1R IGF2 IL7R INPP4B IRF2 JAK1 JAK2 JAK3 JUN KDM5A KDR KIT KMT2A KMT2B LMO1 LYN LZTR1 MAP2K2 MAP2K4 MAP3K1 MCL1 MDM2 MDM4 MED12 MEN1 MET MGMT MITF MPL MRE11 MSH2 MSH6 MTHFR MTOR MYC MYCL MYCN MYD88 NBN NF1 NF2 NFKBIA NKX2-1 NOTCH1 NOTCH2 NPM1 NRAS NSD1 NTRK1 PAK3 PALB2 PAX5 PBRM1 PCDH11Y PDCD1 PDGFB PDGFRA PDGFRB PDK1 PHOX2B PIK3C3 PIK3CA PIK3R1 PIK3R2 PMS1 PMS2 POLD1 POLE POT1 PPP2R1A PRDM1 PRF1 PRKAR1A PRKCI PRKN PTCH1 PTEN PTPN11 QKI RAD50 RAD51 RAF1 RARA RB1 RECQL4 RET RHOA RICTOR RNF43 ROS1 RPTOR RUNX1 SBDS SDHA SDHB SDHC SDHD SETD2 SF3B1 SGK1 SMAD2 SMAD3 SMAD4 SMARCA4 SMARCB1 SOX2 SPOP SRC SRY STAG2 STAT3 STK11 SUFU TEK TET2 TGFBR2 TMPRSS2 TNFAIP3 TNFRSF14 TOP2A TP53 TPMT TSC1 TSC2 TSHR TTF1 TUBB3 VEGFA VHL WT1 XPC XRCC1 ZNF217 ZNF703

Column: JCMM-24-4931-s009.xlsx-Sheet1-Gene_Name
Caption: mutation genes, including 39 rare missense mutations and seven LoF mutations (Figure 4, Table **S5**)  Click here for additional data file
Genes (45): AKT2 ALK AMER1 AXL BRCA1 BRD4 BRIP1 CBL CCND1 CDC73 CHEK2 CYP2B6 ESR1 FANCE FGFR1 FLCN GATA1 GATA2 GSTT1 IRF2 KDR MCL1 MDM2 MED12 MSH2 NBN NOTCH2 PAK3 PALB2 PIK3CA PRKCI PTPN11 QKI RARA RB1 RECQL4 SDHA SDHC SDHD SETD2 SRC STAG2 TEK TNFRSF14 XPC

Column: JCMM-24-4931-s012.xlsx-种系突变信息-Gene
Caption: the ACMG guideline,26 while no deleterious mutation was identified for these three patients (Table **S8**)  Click here for additional data file
Genes (27): ARID1A BRD4 CDK12 ERCC5 FANCA FANCC FBXW7 IFNGR1 JARID2 KMT2C NOTCH2 PARP1 PDGFRA PKHD1 PPP2R1A PRKAR1A PRKN PRSS1 PTCH1 RAD50 RECQL4 RELN RNF43 RPTOR SBDS TTF1 UGT1A1

Column: JCMM-24-4931-s011.xlsx-Sheet1-Gene_Name
Caption: 36.92% for the PMT were shared between the cfDNA and the primary tumour (Table **S7**)  Click here for additional data file
Genes (177): ADGRB3 AKT1 AKT3 ALK APC AR ARID1A ARID2 ASXL1 ATM ATR ATRX AXIN2 BAD BAP1 BARD1 BCL2 BCR BLM BRCA1 BRCA2 BRD4 BRIP1 CBL CCN6 CCND1 CDC73 CDH1 CDK12 CDKN1C CDKN2A CEBPA CEP57 CHD4 CHEK2 CREBBP CSF1R CTCF CUX1 CYLD CYP2A6 CYP2D6 DENND1A DICER1 DUSP2 EP300 EPAS1 EPHA2 EPHA5 ERBB4 ERBIN ERCC3 ERCC4 ERCC5 ESR1 ETV4 EXT1 EZH2 FANCA FANCD2 FANCG FANCI FANCM FAT1 FGFR1 FGFR2 FGFR4 FLCN FLT3 FLT4 FOXA1 FRG1 GATA2 GATA3 GATA4 GATA6 GNAS GRM3 GRM8 HDAC2 HGF HLA-A HNF1A IDH1 JAK1 JAK2 JUN KDM5A KEAP1 KMT2A KMT2B KMT2C LHCGR LRP1B MAP3K4 MAP4K3 MCL1 MDM2 MECOM MED12 MEF2B MEN1 MET MGMT MITF MLH3 MLLT3 MRE11 MSH2 MSH6 MTOR MYC NBN NCOR1 NF1 NKX2-1 NOTCH1 NOTCH2 NSD1 PALB2 PAX5 PBRM1 PDE11A PGR PHOX2B PIK3C3 PIK3R2 PKHD1 PLK1 POLD1 POLE POLH PPP2R1A PRF1 PRKN PTCH1 PTEN PTPN11 PTPN13 QKI RAD50 RARA RB1 RECQL4 RET RNF43 ROS1 RUNX1T1 SDHA SDHC SETBP1 SETD2 SLC3A2 SMAD3 SMAD4 SMARCA4 SMO SPRY4 SRC STAG2 TEK TET2 TGFBR2 THADA TOP2A TSC1 TSC2 TTF1 TUBB3 TUBB6 UGT1A1 VEGFA WRN WT1 XPA XPC ZNF703
